Gene lists read by software from the paper's tables and supplementary files (Rummagene). Names were converted to human gene symbols, whatever the organism studied; row order is not kept.

Genes (10): FOXA2 FOXC2 FOXF2 FOXM1 FOXO1 FOXO3 FOXO4 FOXP1 FOXP3 FOXQ1
Column: 2057.nxml--FOX_factors
Caption: progression. Often, FOX factors are involved in more than one aspect of cancer progression (**Table 1**)  Functions of FOX factors in cancerFOXA1 andFOXA2FOXM1FOXO3FOXC2FOXP1FOXO4FOXO1FOXP3FOXQ1FOXF2

Paper: PMC9258984
